Paper: PMC8448965 (part 2 of 2)
Source: Rummagene, which extracts columns of genes from supplementary tables. Genes are given as human symbols even where the study used another organism, and not in the table's order.

Column: PRCA-15-0-s002.xls-Supplementary_Table_2-Unnamed_76
Caption: pathways were enriched in the DU145‐HF cells compared to the DU145‐PAR (Figure 3C) (Table **S2**)  Supporting information  Click here for additional data file
Genes (6): KIF4A, CYB5A, SYNCRIP, CCT7, SQSTM1, RPS6

Column: PRCA-15-0-s002.xls-Supplementary_Table_2-Unnamed_88
Caption: pathways were enriched in the DU145‐HF cells compared to the DU145‐PAR (Figure 3C) (Table **S2**)  Supporting information  Click here for additional data file
Genes (24): EIF4A1, PPP1CA, PSMC4, ACTR2, SPTAN1, MYH9, TOMM22, SPCS3, ACSL4, LMAN1, PYGL, ME1, GRPEL1, SLC29A2, ADRM1, PNO1, HNRNPA2B1, MCM2, GCLM, MAPK14, WDR74, SCP2, POLE4, CTSC

Column: PRCA-15-0-s002.xls-Supplementary_Table_2-Unnamed_89
Caption: pathways were enriched in the DU145‐HF cells compared to the DU145‐PAR (Figure 3C) (Table **S2**)  Supporting information  Click here for additional data file
Genes (26): ARCN1, NUDT21, GMPPA, LDHB, SLC25A12, EIF4G1, PCBD1, POLE3, PHB1, ACTN4, MCM2, SDHA, IPO4, SDCBP, VPS4B, HNRNPD, SMAD2, RAC1, NUMA1, DHCR7, CTSC, EXOSC9, CAPZB, SRXN1, AKR1A1, ME1

Column: PRCA-15-0-s002.xls-Supplementary_Table_2-Unnamed_90
Caption: pathways were enriched in the DU145‐HF cells compared to the DU145‐PAR (Figure 3C) (Table **S2**)  Supporting information  Click here for additional data file
Genes (28): DGCR8, RAP1GDS1, GLRX, STIP1, CDK1, TUFM, ENO1, TBCD, HNRNPD, ATP6V1G1, PLIN2, GSPT1, UQCRC1, ERGIC3, SFPQ, SUPT5H, WDR43, PAFAH1B1, S100A10, MCM4, PARN, ALDH2, DDX39A, EDC4, SPAG5, PDLIM1, NAPG, PIN1

Column: PRCA-15-0-s002.xls-Supplementary_Table_2-Unnamed_91
Caption: pathways were enriched in the DU145‐HF cells compared to the DU145‐PAR (Figure 3C) (Table **S2**)  Supporting information  Click here for additional data file
Genes (28): UTP20, RHOT1, PCNA, APRT, HSDL2, DLG1, CLTC, EIF4G1, NDUFB4, RAB34, GSPT1, HS2ST1, OAT, DDX21, PRPS1, NUMA1, CYB5B, NPM1, YWHAH, RPS6KA1, POLR1C, VPS45, EIF3D, EEF2, PPP2CB, SMC1A, DHRS7, ME1

Column: PRCA-15-0-s002.xls-Supplementary_Table_2-Unnamed_92
Caption: pathways were enriched in the DU145‐HF cells compared to the DU145‐PAR (Figure 3C) (Table **S2**)  Supporting information  Click here for additional data file
Genes (28): SMC1A, EIF4A1, PGAM1, PPP2R1B, COX7A2L, SFN, MCM4, MYBBP1A, PNN, DDX39A, GRHPR, ACTR2, FADS2, PBK, SLC25A6, RAB5A, NPM1, YWHAQ, PCNA, NOP14, MYH10, PRDX2, ME1, STX7, UBQLN1, CBX1, PTCD3, AK1

Column: PRCA-15-0-s002.xls-Supplementary_Table_2-Unnamed_93
Caption: pathways were enriched in the DU145‐HF cells compared to the DU145‐PAR (Figure 3C) (Table **S2**)  Supporting information  Click here for additional data file
Genes (26): LGALS1, SLC25A4, CYP51A1, SAMM50, PPIA, SMC1A, RTN3, GSR, ABCE1, NCK1, PA2G4, PTPN11, PAFAH1B1, SRSF6, GSPT1, LSM1, POLR2C, KRT18, ME1, EXOSC2, ADAM10, PRDX3, AIMP2, ADSL, UBE2C, SLC25A13

Column: PRCA-15-0-s002.xls-Supplementary_Table_2-Unnamed_94
Caption: pathways were enriched in the DU145‐HF cells compared to the DU145‐PAR (Figure 3C) (Table **S2**)  Supporting information  Click here for additional data file
Genes (29): PDIA6, SCAMP3, IGF2R, PNN, CBX3, NDUFA8, PPIA, PRDX3, UTP20, ACTR3, MCM4, HNRNPU, GTF3C5, UQCRC1, ACTN4, SMC3, METAP1, ME1, ATP1B1, BOLA2, NSDHL, TTK, PFKP, PYGL, NUP153, PCNA, TBK1, DKC1, DDX39A

Column: PRCA-15-0-s002.xls-Supplementary_Table_2-Unnamed_95
Caption: pathways were enriched in the DU145‐HF cells compared to the DU145‐PAR (Figure 3C) (Table **S2**)  Supporting information  Click here for additional data file
Genes (29): PSMD12, TCEA1, BYSL, EIF4E, PSMC4, ARFGEF1, HNRNPR, CSNK2B, EIF2S1, GUK1, SLC25A10, PRPS1, TTK, IDH3B, SMC1A, NDUFA9, CDK1, PDHX, TACC3, NDUFA6, DKC1, NSDHL, COG2, NOLC1, SYNCRIP, HNRNPA1, PSIP1, POLR2H, YWHAG

Column: PRCA-15-0-s002.xls-Supplementary_Table_2-Unnamed_96
Caption: pathways were enriched in the DU145‐HF cells compared to the DU145‐PAR (Figure 3C) (Table **S2**)  Supporting information  Click here for additional data file
Genes (28): ATP6V1H, TUBGCP3, MCM5, GTF2F1, TACC3, ACAA2, EIF3D, PRIM2, MAP2K3, TXNRD1, POP4, UBE2N, COG2, PSMA4, MYH10, UMPS, EIF4E, CA2, PPIA, SYNCRIP, PHB1, COX7A2, AP1G1, AK2, SDHA, PFKL, MCM4, SUPV3L1

Column: PRCA-15-0-s002.xls-Supplementary_Table_2-Unnamed_97
Caption: pathways were enriched in the DU145‐HF cells compared to the DU145‐PAR (Figure 3C) (Table **S2**)  Supporting information  Click here for additional data file
Genes (29): NMT1, UGP2, SHC1, ALYREF, COG2, LIG3, ACTR3, ATP2A2, UBE2N, ALAD, MRPL11, RAD23B, NUMA1, SCAMP1, GLRX, MIX23, COX5B, SMC3, HNRNPU, GNL3, EXOSC1, GTF2B, MPHOSPH10, EZR, PGLS, CCT7, PHLDB1, PSMA4, CDCA3

Column: PRCA-15-0-s002.xls-Supplementary_Table_2-Unnamed_98
Caption: pathways were enriched in the DU145‐HF cells compared to the DU145‐PAR (Figure 3C) (Table **S2**)  Supporting information  Click here for additional data file
Genes (27): CDK1, PFKL, IMP3, LAS1L, CLTC, PRIM2, NBN, PSMC2, IPO4, GLRX, ACACA, ALDH9A1, SRSF6, TTK, GFUS, CYCS, HSPA5, ERCC2, PSMD3, MIX23, STX7, CD2AP, NUDT21, ILF3, ESYT1, ATP6V1H, PCBP1

Column: PRCA-15-0-s002.xls-Supplementary_Table_2-Unnamed_99
Caption: pathways were enriched in the DU145‐HF cells compared to the DU145‐PAR (Figure 3C) (Table **S2**)  Supporting information  Click here for additional data file
Genes (26): STAU1, PRDX6, PLIN2, KIF23, MCM3, SDHB, GNAS, HNRNPA1, POLR2J, EXOC2, ILF3, NOLC1, UCHL5, DHCR7, GCLC, PRDX3, PIN1, ADRM1, TARDBP, SUCLG2, FKBP4, RRP12, NOC4L, RALB, ECI2, BUB3

Column: PRCA-15-0-s002.xls-Supplementary_Table_2-Unnamed_100
Caption: pathways were enriched in the DU145‐HF cells compared to the DU145‐PAR (Figure 3C) (Table **S2**)  Supporting information  Click here for additional data file
Genes (28): PCM1, STMN1, TXN, PPP2CB, XPOT, MCM3, GSN, STAM, IDH3B, ECH1, ERCC4, G3BP2, RNASEH2A, ABCF2, PSMA4, FASN, WDR43, CACYBP, EEF2, NUCLEOLIN, PUS1, RIPK1, RAF1, NDUFB4, ME1, MCM4, SLC25A10, NELFCD

Column: PRCA-15-0-s002.xls-Supplementary_Table_2-Unnamed_101
Caption: pathways were enriched in the DU145‐HF cells compared to the DU145‐PAR (Figure 3C) (Table **S2**)  Supporting information  Click here for additional data file
Genes (27): CBX3, SERPINH1, GTF2H1, SDHB, PGM2, DHX15, TUBB, METAP1, HSPE1, KIF5B, CRYZ, NCK1, STMN1, PDHX, CDC42, PPP1CA, MTX2, EEF1E1, DKC1, RHOT2, RAN, ACLY, FTL, RSL1D1, GTF2B, CDK1, DDX10

Column: PRCA-15-0-s002.xls-Supplementary_Table_2-Unnamed_102
Caption: pathways were enriched in the DU145‐HF cells compared to the DU145‐PAR (Figure 3C) (Table **S2**)  Supporting information  Click here for additional data file
Genes (27): ERP29, ACAA2, BIRC5, DTYMK, SNRPB, RRP9, ALDH9A1, SCAF4, ABCF2, NOP14, ECH1, ACAT1, LBR, ARPC3, ACTR3, RPA3, ALYREF, EIF4A2, SNRPD3, STMN1, CAT, PPAN, ABCE1, TALDO1, ARHGEF12, CDCA3, SMAD2

Column: PRCA-15-0-s002.xls-Supplementary_Table_2-Unnamed_103
Caption: pathways were enriched in the DU145‐HF cells compared to the DU145‐PAR (Figure 3C) (Table **S2**)  Supporting information  Click here for additional data file
Genes (27): ITPA, GSTZ1, CUL1, NOP16, DKC1, TRIO, BAG3, FH, LBR, NAMPT, BOLA2, NHERF1, MDH1, UQCRFS1, NFKBIB, PSMD3, NOL3, RPL14, PPAN, NMT1, DCTN1, RHOT2, MAPK8, PAFAH1B1, XPO1, ECH1, CAT

Column: PRCA-15-0-s002.xls-Supplementary_Table_2-Unnamed_104
Caption: pathways were enriched in the DU145‐HF cells compared to the DU145‐PAR (Figure 3C) (Table **S2**)  Supporting information  Click here for additional data file
Genes (27): FH, TKT, SOD1, NUDT21, NPM1, NASP, CKS1B, MRPL23, ARFGEF1, ALDH9A1, MRPL15, TBK1, GSTZ1, EXOSC5, XPO1, TIMM13, MET, PXN, RBM14, RPA3, GSPT1, MAPKAP1, MAP2K3, RPTOR, FUS, GTF3C5, TRIM28

Column: PRCA-15-0-s002.xls-Supplementary_Table_2-Unnamed_105
Caption: pathways were enriched in the DU145‐HF cells compared to the DU145‐PAR (Figure 3C) (Table **S2**)  Supporting information  Click here for additional data file
Genes (23): MRPL40, NUMA1, AK2, TPX2, PRMT3, MDH1, ERCC3, ETFB, SORD, CBR3, ACLY, ARHGEF2, COG2, NDUFB4, KHSRP, NNT, DHX15, RPE, SYNCRIP, GRB2, MELK, GSPT1, NMT1

Column: PRCA-15-0-s002.xls-Supplementary_Table_2-Unnamed_106
Caption: pathways were enriched in the DU145‐HF cells compared to the DU145‐PAR (Figure 3C) (Table **S2**)  Supporting information  Click here for additional data file
Genes (25): TST, NOP16, RPTOR, NUP50, ADSL, CEBPB, PRMT3, NELFE, SMC3, ATP6V1C1, RRP9, RPS6, TALDO1, HNRNPD, PKM, CDC42, UBE2D3, SSRP1, DNMT1, EIF3B, UQCRC2, PFKL, RDH11, HSPA8, HSPA5

Column: PRCA-15-0-s002.xls-Supplementary_Table_2-Unnamed_107
Caption: pathways were enriched in the DU145‐HF cells compared to the DU145‐PAR (Figure 3C) (Table **S2**)  Supporting information  Click here for additional data file
Genes (25): RAD23B, SUPV3L1, TTK, NMT1, FH, FUS, ARHGEF2, EXOSC4, CHAF1A, MIF, TFB2M, GALK1, G3BP2, EED, BUB3, SUCLG1, PA2G4, TAF10, SF3A3, MAP2K3, ARHGDIA, MCM4, ETFB, DOCK4, GOT1

Column: PRCA-15-0-s002.xls-Supplementary_Table_2-Unnamed_108
Caption: pathways were enriched in the DU145‐HF cells compared to the DU145‐PAR (Figure 3C) (Table **S2**)  Supporting information  Click here for additional data file
Genes (24): PSMA4, CPT1A, FSCN1, KLC1, STMN1, UQCRFS1, HNRNPD, GSK3B, PES1, NAP1L1, NFX1, KIF23, OGDH, EXOSC5, IDH3A, FARSA, EIF2S1, SUCLG1, ME2, MIF, SET, EXOSC1, GOT1, ME1

Column: PRCA-15-0-s002.xls-Supplementary_Table_2-Unnamed_109
Caption: pathways were enriched in the DU145‐HF cells compared to the DU145‐PAR (Figure 3C) (Table **S2**)  Supporting information  Click here for additional data file
Genes (23): NPM1, RAC1, CTPS1, RETSAT, ACAA2, SUCLG1, SNRPD1, RFC2, IDH1, TAF10, RAD21, HYOU1, PAFAH1B1, TRAF2, CDC42EP4, EXOSC5, RFC1, PPM1G, AFG3L2, PSMG1, PSMC6, MIF, PKM

Column: PRCA-15-0-s002.xls-Supplementary_Table_2-Unnamed_110
Caption: pathways were enriched in the DU145‐HF cells compared to the DU145‐PAR (Figure 3C) (Table **S2**)  Supporting information  Click here for additional data file
Genes (25): PCBD1, GNL3, RETSAT, ATP6V1C1, CFL1, BIRC5, PA2G4, ENO1, UQCRC1, MSH2, CNOT2, DDB1, CYC1, RPLP0, RBM14, GMPS, RPE, DYNC1H1, SF3A3, ACACA, AKT1S1, PTGES3, CLIP1, UQCRC2, BAG3

Column: PRCA-15-0-s002.xls-Supplementary_Table_2-Unnamed_111
Caption: pathways were enriched in the DU145‐HF cells compared to the DU145‐PAR (Figure 3C) (Table **S2**)  Supporting information  Click here for additional data file
Genes (24): NUP50, BIRC5, PFN1, UQCRQ, HNRNPR, POLR2A, NDUFAF4, UBE2L6, HSPA4, CSNK2B, PDLIM5, RACGAP1, BUB3, AK3, ACAA1, IMP3, MDH2, MDH1, CIT, ACTR3, HAX1, SHC1, TPX2, MRPS30

Column: PRCA-15-0-s002.xls-Supplementary_Table_2-Unnamed_112
Caption: pathways were enriched in the DU145‐HF cells compared to the DU145‐PAR (Figure 3C) (Table **S2**)  Supporting information  Click here for additional data file
Genes (25): RAF1, ALDH9A1, UGP2, CNOT4, NDUFS8, MDH2, NCAPD2, SMC3, NELFB, UBQLN1, NUCLEOLIN, STIP1, ALDOA, CXXC1, FARSA, GPI, ARHGAP5, RFC4, SRPK1, NDC80, CANX, IDH1, RAD21, PRDX3, PTPN11

Column: PRCA-15-0-s002.xls-Supplementary_Table_2-Unnamed_113
Caption: pathways were enriched in the DU145‐HF cells compared to the DU145‐PAR (Figure 3C) (Table **S2**)  Supporting information  Click here for additional data file
Genes (25): POLR3C, SORD, PSMB5, SMS, ARHGDIA, EXOSC5, PSME1, RAN, EIF2S1, RMDN3, SNRPD1, NBN, EZR, RPA3, APRT, SFPQ, AKT1S1, TPBG, TOP1, CTTN, SHMT2, DLD, MRPL15, MDH2, FXN

Column: PRCA-15-0-s002.xls-Supplementary_Table_2-Unnamed_114
Caption: pathways were enriched in the DU145‐HF cells compared to the DU145‐PAR (Figure 3C) (Table **S2**)  Supporting information  Click here for additional data file
Genes (24): KNTC1, ARHGDIA, G6PD, PSMC4, NDC80, ITSN1, SMC2, SCP2, UGDH, CAB39, PFKP, ASNS, NFKBIB, TUBG1, HSPH1, PHF5A, POLR1C, EIF2S1, AFG3L2, CPT1A, TARBP2, RPA1, NHP2, CUL1

Column: PRCA-15-0-s002.xls-Supplementary_Table_2-Unnamed_115
Caption: pathways were enriched in the DU145‐HF cells compared to the DU145‐PAR (Figure 3C) (Table **S2**)  Supporting information  Click here for additional data file
Genes (21): CBR1, NELFE, CEP131, NASP, ALDOA, CTPS1, PRIM1, NOLC1, SHMT1, ETFA, POLD2, RABGAP1, PSAT1, QDPR, ARF1, SUCLG1, MKI67, XPO1, PSMA3, ESYT1, ATP6V1D

Column: PRCA-15-0-s002.xls-Supplementary_Table_2-Unnamed_116
Caption: pathways were enriched in the DU145‐HF cells compared to the DU145‐PAR (Figure 3C) (Table **S2**)  Supporting information  Click here for additional data file
Genes (22): ATP6V1D, PMM2, MCM5, DR1, CMPK1, TRIM28, CTTN, NOLC1, PSMC2, SDHA, KIF5B, DNAJA4, TES, RETSAT, TBK1, RANBP1, FEN1, GFUS, DUT, CPOX, GPHN, PA2G4

Column: PRCA-15-0-s002.xls-Supplementary_Table_2-Unnamed_117
Caption: pathways were enriched in the DU145‐HF cells compared to the DU145‐PAR (Figure 3C) (Table **S2**)  Supporting information  Click here for additional data file
Genes (22): HMGB3, TUBGCP5, UQCRC1, PFKP, POLD1, MIF, EIF4E, ERCC2, CKS1B, NCK1, MCM5, PRDX6, DHCR7, CBX3, XRCC6, TNPO2, TUBG1, UQCRQ, PMPCA, DLD, HSPE1, UBE2D3

Column: PRCA-15-0-s002.xls-Supplementary_Table_2-Unnamed_118
Caption: pathways were enriched in the DU145‐HF cells compared to the DU145‐PAR (Figure 3C) (Table **S2**)  Supporting information  Click here for additional data file
Genes (20): GPI, DR1, ACLY, NF1, HOMER1, ALG1, HMGB3, NDUFV2, FLNB, PFN1, RFC2, NHERF1, ASNS, SRSF1, RPS10, BAZ2A, VPS37B, ACAA1, DEK, EIF4H

Column: PRCA-15-0-s002.xls-Supplementary_Table_2-Unnamed_119
Caption: pathways were enriched in the DU145‐HF cells compared to the DU145‐PAR (Figure 3C) (Table **S2**)  Supporting information  Click here for additional data file
Genes (21): MAPRE1, GLRX, GPHN, PRDX3, TIMM9, EIF1B, GSPT1, MDH2, CNOT4, ZWINT, RRP9, RACGAP1, PSMD12, SDC1, SPC24, SSRP1, UGDH, CDC42EP4, RIPK1, KPNB1, IDH3G

Column: PRCA-15-0-s002.xls-Supplementary_Table_2-Unnamed_120
Caption: pathways were enriched in the DU145‐HF cells compared to the DU145‐PAR (Figure 3C) (Table **S2**)  Supporting information  Click here for additional data file
Genes (20): DNMT1, IPO7, COX17, SNRPD1, PSMD13, CAT, NDUFA2, DLD, POLR2J, IDH1, RPL6, NDUFS6, CRYZ, KPNA2, YWHAB, RACGAP1, LTA4H, HNRNPD, PHLDB1, RAB3GAP1

Column: PRCA-15-0-s002.xls-Supplementary_Table_2-Unnamed_121
Caption: pathways were enriched in the DU145‐HF cells compared to the DU145‐PAR (Figure 3C) (Table **S2**)  Supporting information  Click here for additional data file
Genes (19): TMPO, GCLC, NUSAP1, PSMA1, UQCRB, GSR, GALE, BCAM, SLC25A3, ACADM, ROCK1, AGRN, ETFB, MCM2, SHMT1, SFN, RPS2, GTF2H1, RFC2

Column: PRCA-15-0-s002.xls-Supplementary_Table_2-Unnamed_122
Caption: pathways were enriched in the DU145‐HF cells compared to the DU145‐PAR (Figure 3C) (Table **S2**)  Supporting information  Click here for additional data file
Genes (20): GAPDH, GTF2H1, PRPS2, TPBG, RFC1, RAD50, NDUFA6, MCM4, RFC5, CENPF, KPNB1, BAZ2A, NASP, DHCR24, GMPPB, COX7C, SOD1, DUSP3, PXN, POLR2I

Column: PRCA-15-0-s002.xls-Supplementary_Table_2-Unnamed_123
Caption: pathways were enriched in the DU145‐HF cells compared to the DU145‐PAR (Figure 3C) (Table **S2**)  Supporting information  Click here for additional data file
Genes (19): NASP, PSMB5, EDF1, RACGAP1, MTX2, FLNA, RFC4, BLVRA, RRM1, NFKBIB, CYB5A, DLD, SNRPA1, GOT1, PPP4R2, NDUFS6, QDPR, AK2, ITPR2

Column: PRCA-15-0-s002.xls-Supplementary_Table_2-Unnamed_124
Caption: pathways were enriched in the DU145‐HF cells compared to the DU145‐PAR (Figure 3C) (Table **S2**)  Supporting information  Click here for additional data file
Genes (20): AGL, TXN, DUT, LYAR, RPA1, NDUFV1, NDUFA5, VPS37B, NUSAP1, RANBP1, SOD1, PPA1, FH, S100A10, STAT2, MCM2, PSMC6, PCM1, KIF5B, TUBGCP5

Column: PRCA-15-0-s002.xls-Supplementary_Table_2-Unnamed_125
Caption: pathways were enriched in the DU145‐HF cells compared to the DU145‐PAR (Figure 3C) (Table **S2**)  Supporting information  Click here for additional data file
Genes (17): SRSF1, NDC80, FASN, MPI, NAP1L1, NCBP1, PSMG1, TUBG1, POLR2A, XPO1, RPS6KA1, NDUFS1, MCM2, ITSN1, MKI67, DDT, PNP

Column: PRCA-15-0-s002.xls-Supplementary_Table_2-Unnamed_126
Caption: pathways were enriched in the DU145‐HF cells compared to the DU145‐PAR (Figure 3C) (Table **S2**)  Supporting information  Click here for additional data file
Genes (19): MRPL40, MDH2, MED24, CHUK, TUBA4A, RDH11, RNPS1, NDUFA6, SLC38A1, CCNT1, SUCLG1, BCAR1, RPL18, SRSF1, ALAD, GSK3B, FEN1, RPA3, AKR1A1

Column: PRCA-15-0-s002.xls-Supplementary_Table_2-Unnamed_127
Caption: pathways were enriched in the DU145‐HF cells compared to the DU145‐PAR (Figure 3C) (Table **S2**)  Supporting information  Click here for additional data file
Genes (19): BPNT1, TXNRD1, SOD1, IDH3A, ARHGDIA, ERP29, POP7, GPI, NELFCD, FLNB, CENPF, AIMP2, SLBP, CHUK, DDB1, MCM3, MGLL, XRCC6, SDHA

Column: PRCA-15-0-s002.xls-Supplementary_Table_2-Unnamed_128
Caption: pathways were enriched in the DU145‐HF cells compared to the DU145‐PAR (Figure 3C) (Table **S2**)  Supporting information  Click here for additional data file
Genes (18): RALA, DEK, TUBG1, HMGCS1, PPIA, IDH1, CANX, TXNRD1, PRP4K, COX6B1, PALLD, PGM2, NASP, COX5B, GLRX, STMN1, NELFB, KLC1

Column: PRCA-15-0-s002.xls-Supplementary_Table_2-Unnamed_129
Caption: pathways were enriched in the DU145‐HF cells compared to the DU145‐PAR (Figure 3C) (Table **S2**)  Supporting information  Click here for additional data file
Genes (18): GAPDH, KIF2A, TUFM, CKS1B, DLD, PSMC4, RANBP9, ACAA1, CMBL, CEP250, BUB1B, KPNA2, EIF2S2, HMGN2, SOD1, DCTN4, RFC5, ACAT2

Column: PRCA-15-0-s002.xls-Supplementary_Table_2-Unnamed_130
Caption: pathways were enriched in the DU145‐HF cells compared to the DU145‐PAR (Figure 3C) (Table **S2**)  Supporting information  Click here for additional data file
Genes (18): SSRP1, MED24, CS, MGLL, ACAA1, SRSF7, TMPO, SRSF1, SHMT2, RANBP9, NUSAP1, BCAM, CBX1, UBE2D3, CCNT1, POLE3, IDH1, DLD

Column: PRCA-15-0-s002.xls-Supplementary_Table_2-Unnamed_131
Caption: pathways were enriched in the DU145‐HF cells compared to the DU145‐PAR (Figure 3C) (Table **S2**)  Supporting information  Click here for additional data file
Genes (16): ENO1, IDH1, DAD1, ERCC4, AGL, KIF2A, XRCC6, COX17, RAB3GAP1, NASP, COX5A, FAM120A, CTCF, DHRS7, KIF20B, POLD2

Column: PRCA-15-0-s002.xls-Supplementary_Table_2-Unnamed_132
Caption: pathways were enriched in the DU145‐HF cells compared to the DU145‐PAR (Figure 3C) (Table **S2**)  Supporting information  Click here for additional data file
Genes (18): RDH11, SNRPA1, HMBS, SMC2, TES, MDH2, SNRPD2, IDH2, CENPE, TIMM17A, GINS4, AK1, NOL3, FAH, LUC7L3, PCNT, NDC80, EDF1

Column: PRCA-15-0-s002.xls-Supplementary_Table_2-Unnamed_133
Caption: pathways were enriched in the DU145‐HF cells compared to the DU145‐PAR (Figure 3C) (Table **S2**)  Supporting information  Click here for additional data file
Genes (17): POLR2C, NT5C, PSPH, BPNT1, KIF3B, TFDP1, NDUFA8, MNAT1, GMPPB, NOLC1, KNTC1, NDUFA2, C1QBP, FADS1, PAICS, CBR1, MCM3

Column: PRCA-15-0-s002.xls-Supplementary_Table_2-Unnamed_134
Caption: pathways were enriched in the DU145‐HF cells compared to the DU145‐PAR (Figure 3C) (Table **S2**)  Supporting information  Click here for additional data file
Genes (17): AGRN, CYB5A, GLUL, UQCRB, TAF6, IDH1, STMN1, MAP2K3, EWSR1, MCM5, DOCK4, ARFIP2, PSME3, RPL14, PRMT5, ERCC2, RACGAP1

Column: PRCA-15-0-s002.xls-Supplementary_Table_2-Unnamed_135
Caption: pathways were enriched in the DU145‐HF cells compared to the DU145‐PAR (Figure 3C) (Table **S2**)  Supporting information  Click here for additional data file
Genes (15): SSB, NT5C, G6PD, CHAF1A, PCNT, XPO1, PNP, CYC1, NUSAP1, CBR3, RPS5, RAPGEF6, GTF2H1, TIMELESS, UQCRQ

Column: PRCA-15-0-s002.xls-Supplementary_Table_2-Unnamed_136
Caption: pathways were enriched in the DU145‐HF cells compared to the DU145‐PAR (Figure 3C) (Table **S2**)  Supporting information  Click here for additional data file
Genes (15): ACADM, CKS1B, TAF6, GNL3, DAD1, BCAT1, TIMM17A, CEP131, SRSF2, APEX1, PSME3, HNRNPC, POP7, WASL, UBE2S

Column: PRCA-15-0-s002.xls-Supplementary_Table_2-Unnamed_137
Caption: pathways were enriched in the DU145‐HF cells compared to the DU145‐PAR (Figure 3C) (Table **S2**)  Supporting information  Click here for additional data file
Genes (15): HELLS, SSBP1, UQCRQ, UFM1, RALA, FGD6, KIF20B, RPL22, WASL, HMGA1, LUC7L3, SUCLG2, DCTN4, ATP6V1D, GSK3B

Column: PRCA-15-0-s002.xls-Supplementary_Table_2-Unnamed_138
Caption: pathways were enriched in the DU145‐HF cells compared to the DU145‐PAR (Figure 3C) (Table **S2**)  Supporting information  Click here for additional data file
Genes (14): HDDC2, NDUFS4, SUN2, EWSR1, CTCF, DUT, ERCC3, PRMT5, MARCKS, FDXR, ALDOA, UROD, FAM120A, NDUFA9

Column: PRCA-15-0-s002.xls-Supplementary_Table_2-Unnamed_139
Caption: pathways were enriched in the DU145‐HF cells compared to the DU145‐PAR (Figure 3C) (Table **S2**)  Supporting information  Click here for additional data file
Genes (12): PRP4K, SRSF2, TARDBP, EXOSC8, MRPS15, TUBA4A, POLD1, IDI1, CENPE, GLO1, PNP, SUN2

Column: PRCA-15-0-s002.xls-Supplementary_Table_2-Unnamed_140
Caption: pathways were enriched in the DU145‐HF cells compared to the DU145‐PAR (Figure 3C) (Table **S2**)  Supporting information  Click here for additional data file
Genes (11): PPA1, DUT, PPP4R2, BIN1, CSTF2, HMGA1, QDPR, U2AF1, NDUFS4, RFC2, UCK2

Column: PRCA-15-0-s002.xls-Supplementary_Table_2-Unnamed_141
Caption: pathways were enriched in the DU145‐HF cells compared to the DU145‐PAR (Figure 3C) (Table **S2**)  Supporting information  Click here for additional data file
Genes (11): ABI1, TMPO, COX7A2, CCT5, SRSF1, CENPE, CTCF, GINS3, CLIP1, PSMA3, TBK1

Column: PRCA-15-0-s002.xls-Supplementary_Table_2-Unnamed_142
Caption: pathways were enriched in the DU145‐HF cells compared to the DU145‐PAR (Figure 3C) (Table **S2**)  Supporting information  Click here for additional data file
Genes (10): PSAT1, NDUFV1, HSPE1, DEK, PSMD1, GOT1, FLNA, SYNPO, RAD23B, RNASEH2A

Column: PRCA-15-0-s002.xls-Supplementary_Table_2-Unnamed_143
Caption: pathways were enriched in the DU145‐HF cells compared to the DU145‐PAR (Figure 3C) (Table **S2**)  Supporting information  Click here for additional data file
Genes (9): IDH3G, UBE2S, PSMA2, SORD, RRP9, DHCR7, KIF3B, RANBP1, ODF2

Column: PRCA-15-0-s002.xls-Supplementary_Table_2-Unnamed_144
Caption: pathways were enriched in the DU145‐HF cells compared to the DU145‐PAR (Figure 3C) (Table **S2**)  Supporting information  Click here for additional data file
Genes (9): RNPS1, BCAR1, CBX3, BRCA1, PHF5A, ETFB, NFKBIB, ACLY, CKS1B

Column: PRCA-15-0-s002.xls-Supplementary_Table_2-Unnamed_145
Caption: pathways were enriched in the DU145‐HF cells compared to the DU145‐PAR (Figure 3C) (Table **S2**)  Supporting information  Click here for additional data file
Genes (9): SRSF2, HMGA1, PML, KPNB1, DHCR24, CD9, MRPL9, COX6B1, CEP250

Column: PRCA-15-0-s002.xls-Supplementary_Table_2-Unnamed_146
Caption: pathways were enriched in the DU145‐HF cells compared to the DU145‐PAR (Figure 3C) (Table **S2**)  Supporting information  Click here for additional data file
Genes (9): ITSN1, EIF2S2, SNRPD1, MARCKS, SSB, SRSF2, PDAP1, HMGA1, FXN

Column: PRCA-15-0-s002.xls-Supplementary_Table_2-Unnamed_147
Caption: pathways were enriched in the DU145‐HF cells compared to the DU145‐PAR (Figure 3C) (Table **S2**)  Supporting information  Click here for additional data file
Genes (8): QDPR, DLD, TMPO, BIN1, NAMPT, U2AF1, UBR7, MCM2

Column: PRCA-15-0-s002.xls-Supplementary_Table_2-Unnamed_148
Caption: pathways were enriched in the DU145‐HF cells compared to the DU145‐PAR (Figure 3C) (Table **S2**)  Supporting information  Click here for additional data file
Genes (8): DHFR, KPNA2, SLBP, NDUFA5, HMGB2, RPL18, ABI1, HMBS

Column: PRCA-15-0-s002.xls-Supplementary_Table_2-Unnamed_149
Caption: pathways were enriched in the DU145‐HF cells compared to the DU145‐PAR (Figure 3C) (Table **S2**)  Supporting information  Click here for additional data file
Genes (7): ATP6V1D, SNRPD3, UFM1, TIPIN, HNRNPC, RHOT1, EIF2S1

Column: PRCA-15-0-s002.xls-Supplementary_Table_2-Unnamed_150
Caption: pathways were enriched in the DU145‐HF cells compared to the DU145‐PAR (Figure 3C) (Table **S2**)  Supporting information  Click here for additional data file
Genes (7): NPM1, CENPE, ASNS, PPIA, KPNB1, MDH2, TIPIN

Column: PRCA-15-0-s002.xls-Supplementary_Table_2-Unnamed_151
Caption: pathways were enriched in the DU145‐HF cells compared to the DU145‐PAR (Figure 3C) (Table **S2**)  Supporting information  Click here for additional data file
Genes (7): TACC3, COXFA4, HMGCS1, SPC24, CAD, SORD, XPOT

Column: PRCA-15-0-s002.xls-Supplementary_Table_2-Unnamed_152
Caption: pathways were enriched in the DU145‐HF cells compared to the DU145‐PAR (Figure 3C) (Table **S2**)  Supporting information  Click here for additional data file
Genes (7): SSRP1, NDUFB1, PDAP1, ERH, SNRPD2, IFRD1, BUB1B

Column: PRCA-15-0-s002.xls-Supplementary_Table_2-Unnamed_153
Caption: pathways were enriched in the DU145‐HF cells compared to the DU145‐PAR (Figure 3C) (Table **S2**)  Supporting information  Click here for additional data file
Genes (6): ASNS, COX7C, UBE2T, HMGB2, SRSF1, ERH

Column: PRCA-15-0-s002.xls-Supplementary_Table_2-Unnamed_154
Caption: pathways were enriched in the DU145‐HF cells compared to the DU145‐PAR (Figure 3C) (Table **S2**)  Supporting information  Click here for additional data file
Genes (6): CKS1B, TUBB, NDUFV2, FADS2, SRSF3, XRCC6

Column: PRCA-15-0-s002.xls-Supplementary_Table_2-Unnamed_155
Caption: pathways were enriched in the DU145‐HF cells compared to the DU145‐PAR (Figure 3C) (Table **S2**)  Supporting information  Click here for additional data file
Genes (6): UBE2D3, COX5A, SET, PA2G4, RPL34, ANP32E

Column: PRCA-15-0-s002.xls-Supplementary_Table_2-Unnamed_156
Caption: pathways were enriched in the DU145‐HF cells compared to the DU145‐PAR (Figure 3C) (Table **S2**)  Supporting information  Click here for additional data file
Genes (5): SMC6, EEF1E1, ANP32E, PRPF31, XPO1

Column: PRCA-15-0-s004.xls-Supplementary_Table_02-Gene_names
Caption: cells was compared (each radiation resistant cell line compared to the DU145‐PAR cells; Figure **S3**)  Supporting information  Click here for additional data file
Genes (68): GRAMD2B, MTMR12, THBS1, BSG, GEMIN4, BAIAP2L1, AHSG, MAP2K4, ITGAV, CCN1, PML, IQGAP1, EPCAM, SLC29A1, TNC, POLA2, RAB13, UBXN6, NUCKS1, URI1, CAV1, GOSR1, TUBB8, NUDCD1, RAB27B, SERPINC1, KNL1, ALG2, TGFBI, STX2, SRP72, KRT19, NDUFB1, MXRA7, NES, DERA, MST1R, HBA1, HMOX1, MCAM, F2, ALCAM, PAPSS2, IFRD1, PTDSS1, PPL, CD151, C12orf43, PPIL3, ITPK1, UBE3A, JUP, TRIM4, PPWD1, MBOAT2, PTMA, FBXO2, CHLSN, ERLIN1, PRXL2A, EDIL3, BAG1, GNG12, LOXL2, CD44, FAHD2A, SCARB2, ALB
